Paper: PMC9596778
Gene lists read by software from the paper's tables and supplementary files (Rummagene). Names were converted to human gene symbols, whatever the organism studied; row order is not kept.

Column: Table_1.xlsx-Table_S3-Unnamed_1
Caption: TPM for the following analysis. All datasets used in this study were listed in **Table S1**  Click here for additional data file
Genes (375): ABL1 ACTA2 ACTG2 ADAM12 ADAM19 ALKBH2 ALKBH3 ANAPC1 ANAPC10 ANAPC11 ANAPC13 ANAPC2 ANAPC4 ANAPC5 ANAPC7 ANXA2 APEX1 APEX2 APLF ATM ATR ATRIP AURKA AXL B2M BLM BRCA1 BRCA2 BRIP1 BUB1 BUB1B BUB3 CCN2 CCNA1 CCNA2 CCNB1 CCNB2 CCNB3 CCND1 CCND2 CCND3 CCNE1 CCNE2 CCNH CCR7 CD27 CD274 CD8A CDC14A CDC14B CDC16 CDC20 CDC23 CDC25A CDC25B CDC25C CDC26 CDC27 CDC45 CDC6 CDC7 CDH5 CDK1 CDK2 CDK4 CDK6 CDK7 CDKN1A CDKN1B CDKN1C CDKN2A CDKN2B CDKN2C CDKN2D CETN2 CHAF1A CHEK1 CHEK2 CLK2 CNN1 COL4A1 CREBBP CST7 CTLA4 CTPS1 CTSW CUL1 CUL4A CUL4B CXCL10 CXCL13 CXCL9 DBF4 DCLRE1C DDB1 DDB2 DEK DNA2 DUT E2F1 E2F2 E2F3 E2F4 E2F5 EME1 ENDOV ENTPD1 EP300 ERCC1 ERCC2 ERCC3 ERCC4 ERCC5 ERCC6 ERCC8 ESPL1 EXO1 FAN1 FANCA FANCB FANCC FANCD2 FANCE FANCF FANCG FANCL FANCM FAP FEN1 FOXM1 FSTL3 FZR1 GADD45A GADD45B GADD45G GNLY GSK3B GTF2H1 GTF2H2 GTF2H3 GTF2H4 GTF2H5 GZMA GZMB GZMH H2AX H2AZ1 HAVCR2 HDAC1 HDAC2 HLA-A HLA-B HLA-C HLTF HMGB2 HSPB1 HUS1 IFNG IGFBP3 IGFLR1 ITM2A KLRB1 KLRD1 KLRK1 LAG3 LEF1 LIG1 LIG3 LIG4 LOXL2 MAD1L1 MAD2L1 MAD2L2 MBD4 MCM2 MCM3 MCM4 MCM5 MCM6 MCM7 MDC1 MDM2 MGMT MKI67 MLH1 MLH3 MMS19 MNAT1 MPG MRE11 MSH2 MSH3 MSH4 MSH5 MSH6 MUS81 MUTYH MYBL2 MYC MYO7A NBN NDFIP2 NEIL1 NEIL2 NEIL3 NHEJ1 NKG7 NTHL1 NUDT1 OGG1 ORC1 ORC2 ORC3 ORC4 ORC5 ORC6 PALB2 PARK7 PARP1 PARP2 PARP3 PCNA PDCD1 PDCD1LG2 PER1 PKMYT1 PLAT PLAU PLAUR PLK1 PMS1 PMS2 PNKP POLA1 POLA2 POLB POLD1 POLD2 POLD3 POLD4 POLE POLE2 POLE3 POLE4 POLG POLH POLL POLM POLQ PRF1 PRIM1 PRIM2 PRKDC PTTG1 PTTG2 PXDC1 RAD1 RAD17 RAD18 RAD21 RAD23A RAD23B RAD50 RAD51 RAD51B RAD51C RAD51D RAD52 RAD54B RAD54L RAD9A RB1 RBL1 RBL2 RBX1 RECQL4 RECQL5 RFC1 RFC2 RFC3 RFC4 RFC5 RFLNB RIF1 RNASEH1 RNASEH2A RNASEH2B RNASEH2C RNF168 RNF4 RNF8 ROR2 RPA1 RPA2 RPA3 RPA4 RRM2B SELL SEMA7A SERPINE1 SETMAR SFN SH3PXD2A SHPRH SIRPG SKP1 SKP2 SMAD2 SMAD3 SMAD4 SMC1A SMC1B SMC3 SMUG1 SNAP47 SOX17 SOX18 SSBP1 STAG1 STAG2 TAGLN TAP1 TAP2 TBX21 TCF7 TDP1 TDP2 TEK TFDP1 TFDP2 TGFB1 TGFB2 TGFB3 TGFBI TIGIT TNFRSF9 TNS1 TOP2A TOP3A TOP3B TOPBP1 TOX TP53 TPM1 TREX1 TTK TWIST2 TYMS UBE2A UBE2B UBE2N UBE2V2 UNG UVSSA VCAM1 WEE1 WNT5A WRN XAB2 XPA XPC XRCC1 XRCC2 XRCC3 XRCC4 XRCC5 XRCC6 YWHAB YWHAE YWHAG YWHAH YWHAQ YWHAZ ZBTB17 ZWINT
